Source: Rummagene, which extracts columns of genes from supplementary tables. Genes are given as human symbols even where the study used another organism, and not in the table's order.

Genes (45): SET, GFAP, PFN1, DIRAS2, PPIB, RPS12, HSPB1, LCN2, TGFBI, HSPA2, HSP90AB1, IGFBP4, IPO5, HSPH1, AKR1C1, IDH1, LRSAM1, KRT6A, CTSB, TUBB3, TFRC, BCORL1, ACTB, ALB, TBC1D1, HNRNPA1L2, TALDO1, CALM1, MDH1, FDPS, ANP32B, S100A4, PLA2G2A, ACLY, CST3, GLO1, H2AC1, GAPDHS, CEP78, PPIAL4A, NUCLEOLIN, PRSS2, SERPINC1, TAGLN2, H1-1
Column: biomolecules-12-00305.nxml--Gene_Name
Caption: which 30 were hyper secreted in p53 knock-down PaCa3 cells and 17 were hyposecreted (**Table 1**)  Forty-seven modulated proteins in PDAC secretome of knock-down p53 Paca3 cells, as compared to wild-type p53 cells identified by SWATH-MS technology (p < 0.05). Fold change (FC) represents the ratio between CM protein abundance of p53 knock-down (KD) and p53 wild-type PaCa3 cellsIPO5IDH1SERPINC1TFRCHSPB1HIST1PRSS2CTSBGFAPPLA2G2ANCLIGFBP4RPS12TALDO1MDH1ACLYHSPA2CALM1LCN2SETAKR1C1TGFBIHNRNPA1L2BCORL1LRSAM1TBC1D1HSPH1DIRAS2HIST1H2AACEP78HMGB1P1GAPDHSCST3KRT6AALBPFN1HSP90AB1FDPSPPIBS100A4TAGLN2ACTBGLO1TUBB3HSP90AA4PANP32BPPIAL4A

Paper: PMC8869417
